Paper: PMC4735693
Gene lists read by software from the paper's tables and supplementary files (Rummagene). Names were converted to human gene symbols, whatever the organism studied; row order is not kept.

Column: ncomms10380-s2.xlsx-Sheet1-Supplementary_Data_1_BESC_and_GSC_gene_signature_131_genes_2_5_fold_and_p_0_001
Caption: Supplementary Data 1BESC and GSC gene signature (131 genes, 2.5 fold and p < 0.001)
Genes (125): ACAA2, ADGRF1, ADGRG2, ADGRL2, ADH6, ANKRD40CL, ANKS4B, ANTXR1, ANXA10, ANXA13, ATP10B, B3GALT5, BAAT, BEX3, BHLHE41, BPIFB1, BTNL8, C4BPB, CA2, CA9, CADM1, CAPN6, CCL15, CCL20, CDA, CDH17, CEACAM5, CEACAM6, CEMIP, CLIC5, CLRN3, CPS1, CXCL1, CXCL17, CXCL8, CYBRD1, DKK1, DST, ECM1, EPB41L4A, FABP1, FADS1, FADS2, FBP2, FGFBP1, FMOD, FUT9, GABRP, GASK1B, GDA, GIMAP2, GKN1, GKN2, GLIPR1, GPA33, GPRC5B, HEPH, HKDC1, HOXB6, HOXC10, HOXC9, HSD17B2, IGF1R, IGFBP2, IL32, INPP4B, KCNE2, KLK8, KRT20, KRT23, MALL, MMP7, MSMB, MSN, MUC13, MUC17, NIBAN1, NMUR2, NPNT, OAS1, PGC, PI3, PLEKHS1, PPARGC1A, PRKACB, PRSS1, PRSS3, PSCA, RAB3B, RAET1L, RDX, REC8, REG1A, REG4, RERG, RGS5, RHOBTB1, SATB1, SERPINA3, SERPINA4, SERPINA5, SERPINB2, SERPINB5, SHISA6, SLC15A1, SLC16A4, SLCO1B3, SLCO2B1, SLITRK6, SOAT1, SPART, SPINK1, SPRR1A, SPRR3, TENT5C, TFF2, TFPI, TM4SF4, TMEM45B, TOX, TPM2, TRIM29, UBD, VIL1, VSIG1
